Paper: PMC10852026
Gene lists read by software from the paper's tables and supplementary files (Rummagene). Names were converted to human gene symbols, whatever the organism studied; row order is not kept.

Column: sxad088.nxml--Antibody
Genes (8): BCL11B DCX GFAP POU3F2 S100B SATB2 TBR1 TLE4

Column: sxad088.nxml--Gene
Genes (7): GAPDH HES6 HEYL LGALS3BP NOTUM SERPINE1 TLE1

Column: sxad088_suppl_supplementary_tables.pdf-0-Genes_bound_by_LSD1_and_upregulated_upon_LSD1_inhibition
Genes (39): ADAM33 ADM2 APOE BCAN BMP8A BMP8B C1QL1 C1QL4 CCR7 CDC42BPG CDH5 CLIC6 CNFN COL9A3 CPNE7 CRIP1 EEF1A2 FBLN2 HSD11B2 KISS1R KRT80 LMNTD2 NGFR NOTUM NPTX1 NXNL2 OCIAD2 PCSK9 PLEKHG4 POU4F1 SBK2 SPINT1 STXBP2 TMEM119 TMIGD2 TNNT1 TRIM47 UAP1L1 YBX2

Column: sxad088_suppl_supplementary_tables.pdf-1-SOWAHB
Genes (38): ADAMTS14 AHNAK2 ANO1 CARMIL2 CATSPER3 CDCP1 CELF5 CLDN6 COL13A1 COL17A1 COL9A2 CRACDL DLK1 ERICH5 GAL GDF15 GPR157 IGF2 JAG2 KIF1A MAP1LC3C MMP23B PARVG PHLDA2 PLEKHB1 PTPN3 RENBP RPRM SACK1G SERPINE1 SHC2 SIGIRR SLC4A11 STC2 STEAP3 TBX10 TIE1 VWA1

Column: sxad088_suppl_supplementary_tables.pdf-2-RPP25
Genes (40): ADAP2 ADGRA1 CD9 CHODL CHRNB1 CYBA CYGB CYP1B1 EHD2 ELN F12 FAM110C FAM20C FSTL3 HMOX1 INHBA KCNMB1 LAMP3 LRRK1 MAOA MAP3K7CL NFATC2 NKX6-2 P2RY2 PGF PIK3R5 PLA2G3 PLP2 RASEF S100Z SCARF1 SCG2 SLC5A10 SNAI1 SPP1 STC1 TLR6 TMBIM1 TMEM130 VGF

Column: sxad088_suppl_supplementary_tables.pdf-3-NR1H4
Genes (39): ACHE ARHGAP45 ARSI ASS1 C6orf141 CACNA1B CMYA5 CPT1A DBNDD1 ENG GRIK5 HOOK1 ID1 IL11 INSM1 IQSEC2 KCNG3 LGALS1 LLGL2 LPIN3 MBP MLPH MPP4 NOS3 NPPB NRK OCA2 OTOGL PARM1 PRCD PTPRU RGS9 SPOCD1 TERT TGFBI TP73 TRIM38 VAMP8 ZYG11A

Column: sxad088_suppl_supplementary_tables.pdf-4-AQP7
Genes (40): ADAMTS16 ALDOC ANKRD45 BATF3 BHLHE40 BIRC3 CACNG6 CD6 CEND1 CRYBG2 EFNA1 EHBP1L1 EMILIN2 EMP1 ENO2 ENTREP1 ERAP2 FGFBP3 GAD1 HSPA12B ITGA3 KCNJ2 KDR KRT8 LAMC2 LGALS3BP LOXL4 NEFH OLFML3 PEAR1 PLAUR RPS6KL1 RRAD S100A4 S100B SHFL SLC16A6 SNCG SRRM3 SYNPO

Column: sxad088_suppl_supplementary_tables.pdf-5-CD34
Genes (38): ABCA4 ARHGDIB BEST3 CD74 CEBPD CIMAP1B CLDN1 CLDN4 CREB3L1 CRISPLD2 CTHRC1 DNAH5 EMILIN1 EMILIN3 FOXL1 GDNF GRAP GREM1 HERC6 HTR1D ID3 ITK KCNJ4 KRT18 LAYN LIF MYOM1 NPAS1 NPL NT5E RAP1GAP2 SBSPON SLCO4C1 SLFN13 SNTG2 SPX STMN4 TMEM102

Column: sxad088_suppl_supplementary_tables.pdf-6-PLEKHG6
Genes (40): ADGRL4 C1QTNF5 CFLAR COL18A1 COL6A2 DEPDC7 DLL3 ENPP4 EPAS1 ETV4 F2RL1 GNG3 GPR176 HIC1 IKZF1 IL1A ITGA2B KIAA1755 LTBP2 MAP3K21 MFRP MORN3 MUC12 NECAB1 NUDT14 OCSTAMP PAPPA PGPEP1 PKP2 PLA2G4C PLCG2 RAPGEF3 SERPINB9 SPINT2 SPRY4 SYNGR3 TAGLN2 TGFA TTBK1 WNT3A

Column: sxad088_suppl_supplementary_tables.pdf-7-JOSD2
Genes (37): ADAM12 BEX2 CHST6 CLCNKB DNAJC6 ELAVL3 FABP3 FST GRAPL HAPLN3 HPSE INPP5D KCNK5 KCNQ4 KCNU1 KIF17 MRGPRF MROH6 NCR3LG1 NIBAN1 NLRC5 NNMT NRG3 PLAU PLPPR5 RAB29 RHBDF2 ROBO3 S100A10 S100A16 SARDH SERPINB8 SERTM1 SHISA2 SLC19A1 TNC USP18

Column: sxad088_suppl_supplementary_tables.pdf-8-HSD17B14
Genes (40): ABCA3 ALPL ANO4 AQP4 BDNF BNC2 CEBPB COL1A1 CSRNP1 F11R FURIN GABRA5 HAP1 HES6 ICAM5 IL32 MFAP3L MICAL2 MICB NWD2 OSGIN1 PLCB2 PRUNE2 PTPRH PTPRN RAPGEF4 SH2D5 SLC15A3 SNAI3 SPTB TAP2 TCERG1L TFPI2 TMEM217 TMEM71 TOGARAM2 TOR4A TRANK1 UNC13A WSCD1

Column: sxad088_suppl_supplementary_tables.pdf-9-ECM1
Genes (39): ABCA13 ABCB4 ANKRD1 AP1M2 COL6A3 DHCR7 DUSP4 GLRA3 GPSM3 HBEGF HIVEP3 HS1BP3 ICAM1 KCNJ6 LRRC55 LUM MRNIP NFE2L3 OCEL1 PAMR1 PARD6A PCBP3 PLEKHA4 PLXND1 PMAIP1 PSMB9 RAB11FIP1 RAB11FIP5 RAB3B S100A11 SLC25A43 SP140L SPTBN5 SQSTM1 STAP2 SYNM TAP1 TMEM170B TRIM22

Column: sxad088_suppl_supplementary_tables.pdf-10-VSIG10L
Genes (38): ARHGAP18 ARHGEF19 BRI3 CDKN2B COL12A1 CPEB2 CRYBA1 CX3CL1 DBNDD2 FAM131B FAM241B GDF6 GTF2A1L HAPLN4 HID1 HMGCS1 HPCAL4 HSBP1L1 HSD17B7 HTATIP2 IGFBP3 LHCGR LZTS1 MVD MYEOV NHERF2 NKD2 PROSER2 RAB11FIP4 SCN9A SLC2A14 SLC7A5 ST3GAL5 SULF1 SYT14 TRIB3 TSPO ZCWPW2

Column: sxad088_suppl_supplementary_tables.pdf-11-SOX8
Genes (5): COL25A1 CPPED1 CXCL6 LPCAT2 RASGRF1

Column: sxad088_suppl_supplementary_tables.pdf-12-Genes_bound_by_LSD1_and_downregulated_upon_LSD1_inhibition
Genes (39): BMF CDS1 CFAP90 CNR1 CNTN2 CYP26A1 DACT3 DCX DLL1 EBF4 EPHA3 FGF10 FGFR2 FRAT1 FZD7 GADD45G GLI1 HES5 IMPG2 LIAT1 LRRTM1 MDGA1 MMD2 NDNF OPRK1 PAIP2B PCDH19 PCDH8 PRMT8 RHBDL3 RUNX1T1 SNCAIP SOX3 STMN2 TMEM35A TSHZ1 VCAM1 ZNF385B ZNF503

Column: sxad088_suppl_supplementary_tables.pdf-13-TCP11L2
Genes (40): ANKRD30BL ARRDC4 CA2 CDC42EP4 CDKN2C CENPE CEP19 CLNK DNAJC12 DTX4 EFNA4 EFNB3 GAS1 HS3ST1 ICA1L KCNC4 KCNH2 KCNH8 KIRREL2 KLF15 MAP2K6 MAPK8IP2 NCAM1 NME3 NPY2R NR2F1 PABPC5 PAX6 PCDH18 PIF1 PRDM8 PTCH1 RGMA RPS6KA6 RTN1 SEMA5A ST6GAL2 TMEM196 TOX2 TRHDE

Column: sxad088_suppl_supplementary_tables.pdf-15-Unnamed_0
Genes (40): BEX2 CD34 CHRNB1 CXCL6 ECM1 EPAS1 ERAP2 GABRA5 GDF15 GDNF GLRA3 GRAPL GREM1 HPCAL4 IL11 IL32 INPP5D ITK LGALS3BP LRRK1 OLFML3 OSGIN1 PGF PLAU PLAUR RAPGEF3 RASGRF1 RRAD S100A11 SACK1G SIGIRR SOX8 SPP1 STC1 TGFA TIE1 TLR6 TMEM102 TTBK1 VGF

Column: sxad088_suppl_supplementary_tables.pdf-15-Unnamed_1
Genes (34): ACHE ADAM12 BCAN CD34 CD9 CLDN1 CLDN4 CLDN6 COL12A1 COL18A1 COL1A1 COL6A2 COL6A3 CX3CL1 CYP1B1 EMILIN1 EMILIN2 ENG F11R HAPLN3 HAPLN4 ICAM1 ICAM5 IL32 ITGA2B ITGA3 LAMC2 LGALS3BP PARVG PTPRU SCARF1 SPP1 TGFBI TNC

Column: sxad088_suppl_supplementary_tables.pdf-15-positive_regulation_of_transcri
Genes (32): CDKN2B CEBPB CEBPD CREB3L1 CSRNP1 CX3CL1 ENG EPAS1 ETV4 F2RL1 FSTL3 GAL GDNF GREM1 HTATIP2 IGF2 IL11 IL1A INHBA LIF LPIN3 LUM NFATC2 NLRC5 NR1H4 POU4F1 PTPRN SERPINE1 SOX8 SQSTM1 TP73 WNT3A

Column: sxad088_suppl_supplementary_tables.pdf-16-extracellular_matrix_organizati_on
Genes (31): ADAM12 ADAMTS14 ADAMTS16 BCAN COL13A1 COL17A1 COL18A1 COL1A1 COL6A2 COL6A3 COL9A2 COL9A3 CRISPLD2 ELN F11R FBLN2 FURIN ICAM1 ICAM5 ITGA2B ITGA3 KDR LAMC2 LUM SERPINE1 SPINT1 SPP1 TGFBI TNC VWA1 WNT3A

Column: sxad088_suppl_supplementary_tables.pdf-16-positive_regulation_of_gene_ex_pression
Genes (26): ADM2 CD34 CD74 CDH5 EMILIN1 ENG ID1 ID3 IL1A IL32 INHBA ITGA3 LAMP3 LIF MYOM1 NFATC2 NOS3 PLCG2 POU4F1 SERPINB9 SOX8 TLR6 TMEM119 TNC TTBK1 WNT3A

Column: sxad088_suppl_supplementary_tables.pdf-16-cell_differentiation
Genes (25): BMP8A BMP8B COL13A1 DLK1 ELAVL3 ETV4 FOXL1 FST FSTL3 HTATIP2 ID1 ID3 INHBA JAG2 MICAL2 NKX6-2 NR1H4 OSGIN1 PGF PTPRU SLC2A14 SLCO4C1 SPOCD1 SQSTM1 UNC13A

Column: sxad088_suppl_supplementary_tables.pdf-17-multicellular_organism_develop_ment
Genes (24): ANO1 ARHGDIB CATSPER3 CDH5 CREB3L1 DLL3 FOXL1 FST FSTL3 HIC1 HOOK1 ID3 IGF2 KDR LIF MICAL2 OLFML3 OSGIN1 PLEKHB1 SHISA2 SLC2A14 SLCO4C1 SPRY4 TIE1

Column: sxad088_suppl_supplementary_tables.pdf-17-response_to_drug
Genes (23): ABCA3 ASS1 COL18A1 COL1A1 CPT1A CYBA ENG FABP3 GAD1 GAL HMGCS1 HMOX1 HSD11B2 ICAM1 INHBA ITGA3 LGALS1 NFATC2 NNMT S100A10 TGFA TP73 TSPO

Column: sxad088_suppl_supplementary_tables.pdf-17-apoptotic_process
Genes (22): BEX2 BIRC3 CFLAR CSRNP1 GDF6 GREM1 HTATIP2 IGFBP3 IL1A INPP5D LGALS1 PCSK9 PHLDA2 PMAIP1 PRUNE2 PTPRH SERPINB9 SQSTM1 STEAP3 SULF1 TMEM102 TP73

Column: sxad088_suppl_supplementary_tables.pdf-18-positive_regulation_of_angioge_nesis
Genes (20): ADAM12 ADM2 CD34 CDH5 CX3CL1 CYP1B1 ECM1 EMILIN2 ENG GREM1 HMOX1 IL1A KDR NOS3 PGF RAPGEF3 SERPINE1 TERT TIE1 TMIGD2

Column: sxad088_suppl_supplementary_tables.pdf-18-angiogenesis
Genes (20): ADM2 COL18A1 CYP1B1 ECM1 EFNA1 ENG EPAS1 HMOX1 HTATIP2 ID1 ITGA2B KDR NOS3 PLXND1 RAPGEF3 SCG2 SERPINE1 TGFA TGFBI TIE1

Column: sxad088_suppl_supplementary_tables.pdf-18-positive_regulation_of_apoptot_ic_process
Genes (19): ANKRD1 ARHGEF19 CYP1B1 EEF1A2 EMILIN2 GAL HMOX1 ID3 IGFBP3 INPP5D LGALS1 NGFR OSGIN1 PHLDA2 PMAIP1 POU4F1 SQSTM1 TP73 TSPO

Column: sxad088_suppl_supplementary_tables.pdf-19-response_to_xenobiotic_stimul_us
Genes (18): ABCA3 ASS1 COL1A1 CPT1A CYBA ENG ENO2 GAL HMOX1 HSD11B2 INHBA ITGA3 NFATC2 NNMT PGF TGFA TP73 TSPO

Column: sxad088_suppl_supplementary_tables.pdf-19-negative_regulation_of_apopto_tic_process
Genes (18): BIRC3 CD74 CFLAR CX3CL1 GDNF GREM1 HTATIP2 ID1 KDR KRT18 NGFR NR1H4 PLAUR POU4F1 SERPINB9 SOX8 SQSTM1 TGFA

Column: sxad088_suppl_supplementary_tables.pdf-19-intracellular_signal_transductio_n
Genes (17): CDC42BPG DEPDC7 HMOX1 INPP5D ITK NLRC5 NRG3 NRK PLA2G4C PLCB2 PLCG2 RGS9 SCG2 SHC2 SQSTM1 TGFA UNC13A

Column: sxad088_suppl_supplementary_tables.pdf-20-inflammatory_response
Genes (16): CCR7 CEBPB CX3CL1 CXCL6 CYBA ECM1 F11R F2RL1 GAL IL1A NR1H4 PLA2G4C SCG2 SCN9A SPP1 TLR6

Column: sxad088_suppl_supplementary_tables.pdf-20-immune_response
Genes (16): CCR7 CD74 CEBPB CRIP1 CX3CL1 CXCL6 GPSM3 IL1A IL32 LIF MBP MICB SERPINB9 TLR6 TMIGD2 TRIM22

Column: sxad088_suppl_supplementary_tables.pdf-20-collagen_fibril_organization
Genes (16): ADAMTS14 COL12A1 COL13A1 COL17A1 COL18A1 COL1A1 COL25A1 COL6A2 COL6A3 COL9A2 COL9A3 CYP1B1 GREM1 LAMC2 LOXL4 LUM

Column: sxad088_suppl_supplementary_tables.pdf-21-cellular_protein_metabolic_pro_cess
Genes (16): ABCA3 APOE FAM20C FSTL3 IGF2 IGFBP3 LGALS1 NOTUM PAPPA PCSK9 SCG2 SPP1 STC2 TNC VGF VWA1

Column: sxad088_suppl_supplementary_tables.pdf-21-transmembrane_transport
Genes (14): ABCA13 ABCB4 ANO1 ANO4 APOE AQP4 OCA2 PSMB9 SCG2 SLC16A6 SLC19A1 SLC25A43 SLC4A11 SLCO4C1

Column: sxad088_suppl_supplementary_tables.pdf-21-post-_translational_protein_modificat_ion
Genes (15): BIRC3 EPAS1 FAM20C FSTL3 IGFBP3 LGALS1 NOTUM PCSK9 PSMB9 SPP1 STC2 TNC TRIM22 VGF VWA1

Column: sxad088_suppl_supplementary_tables.pdf-22-positive_regulation_of_I-_kappaB_kinase_NF-_kappaB_signaling
Genes (15): CCR7 CD74 CFLAR CX3CL1 ECM1 F2RL1 HMOX1 IL1A LGALS1 S100A11 S100A4 S100B TLR6 TP73 TRIM38

Column: sxad088_suppl_supplementary_tables.pdf-22-negative_regulation_of_cell_pr_oliferation
Genes (14): CD9 CDH5 CDKN2B COL18A1 CYP1B1 FABP3 IGFBP3 IL1A INHBA INSM1 LIF NOS3 PTPRU S100A11

Column: sxad088_suppl_supplementary_tables.pdf-22-cell-cell_adhesion
Genes (13): AQP4 CD34 CDH5 COL13A1 CX3CL1 F11R ICAM1 ICAM5 ITGA2B ITGA3 KRT18 LGALS1 PKP2

Column: sxad088_suppl_supplementary_tables.pdf-23-regulation_of_ion_transmembr_ane_transport
Genes (13): CACNA1B CACNG6 CATSPER3 CLCNKB CLIC6 KCNG3 KCNJ2 KCNJ4 KCNJ6 KCNK5 KCNQ4 KCNU1 SCN9A

Column: sxad088_suppl_supplementary_tables.pdf-23-negative_regulation_of_gene_e_xpression
Genes (13): APOE CD34 CREB3L1 EMILIN1 ENG ID3 KDR PLA2G3 POU4F1 SLC7A5 STC2 TERT TTBK1

Column: sxad088_suppl_supplementary_tables.pdf-23-MAPK_cascade
Genes (13): GDNF HBEGF MBP NRK PSMB9 PTPN3 RASGRF1 SBK2 SCG2 SHC2 SPTB SPTBN5 TGFA

Column: sxad088_suppl_supplementary_tables.pdf-24-skeletal_system_development
Genes (12): ALPL BCAN BMP8B COL13A1 COL1A1 COL9A2 DLL3 FST HAPLN3 HAPLN4 IGF2 JAG2

Column: sxad088_suppl_supplementary_tables.pdf-24-regulation_of_apoptotic_process
Genes (12): APOE BEX2 BIRC3 CFLAR HS1BP3 IGFBP3 LGALS1 OSGIN1 PMAIP1 STEAP3 TMEM102 TP73

Column: sxad088_suppl_supplementary_tables.pdf-24-positive_regulation_of_cell_migr_ation
Genes (12): CDH5 CLDN1 CLDN4 COL1A1 F2RL1 FAM110C HBEGF INSM1 KDR LAMC2 PLAU SNAI1

Column: sxad088_suppl_supplementary_tables.pdf-25-positive_regulation_of_MAPK_ca_scade
Genes (12): CD74 CX3CL1 EFNA1 GDF15 IGF2 IGFBP3 IL11 KDR LIF PLCG2 SHC2 TP73

Column: sxad088_suppl_supplementary_tables.pdf-25-positive_regulation_of_GTPase__activity
Genes (12): ADAP2 ARHGDIB CX3CL1 F11R F2RL1 ICAM1 PLEKHG6 RAP1GAP2 RAPGEF3 RAPGEF4 RASGRF1 S100A10

Column: sxad088_suppl_supplementary_tables.pdf-25-cytokine-_mediated_signaling_pathway
Genes (12): CEBPD CX3CL1 HMOX1 ICAM1 IL11 IL1A IL32 INPP5D LIF MAOA PLP2 PTPRN

Column: sxad088_suppl_supplementary_tables.pdf-26-chemical_synaptic_transmission
Genes (12): CACNA1B CHRNB1 GABRA5 GAD1 GLRA3 GPR176 HAP1 HTR1D KCNMB1 MBP NPTX1 SNCG

Column: sxad088_suppl_supplementary_tables.pdf-26-visual_perception
Genes (11): ABCA4 COL18A1 COL1A1 CRYBA1 EPAS1 LUM MFRP NXNL2 PRCD RGS9 TGFBI

Column: sxad088_suppl_supplementary_tables.pdf-26-positive_regulation_of_protein__phosphorylation
Genes (11): CD6 CD74 EFNA1 ENG IGF2 KDR PGF PLAUR SQSTM1 TMEM119 WNT3A

Column: sxad088_suppl_supplementary_tables.pdf-27-positive_regulation_of_protein__kinase_B_signaling
Genes (11): CCR7 CX3CL1 ENG FAM110C GDF15 HBEGF HPSE IGF2 PIK3R5 TGFA TRIB3

Column: sxad088_suppl_supplementary_tables.pdf-27-osteoblast_differentiation
Genes (11): ALPL COL1A1 CREB3L1 IGF2 IGFBP3 SNAI1 SOX8 SPP1 TMEM119 TNC WNT3A

Column: sxad088_suppl_supplementary_tables.pdf-27-negative_regulation_of_cell_mig_ration
Genes (11): CD74 CX3CL1 CYP1B1 EMILIN2 ENG NGFR PTPRU SERPINE1 STC1 SULF1 TIE1

Column: sxad088_suppl_supplementary_tables.pdf-28-central_nervous_system_develo_pment
Genes (11): BCAN HAPLN3 HAPLN4 HPCAL4 ID3 MBP NGFR NPAS1 NPTX1 S100B SNTG2

Column: sxad088_suppl_supplementary_tables.pdf-28-cellular_response_to_hypoxia
Genes (11): ANKRD1 CFLAR CPEB2 EPAS1 HMOX1 ICAM1 KCNMB1 PMAIP1 STC1 STC2 TERT

Column: sxad088_suppl_supplementary_tables.pdf-28-heart_development
Genes (8): ADAP2 CRIP1 FOXL1 ID3 IL1A MICAL2 PKP2 POU4F1

Column: sxad088_suppl_supplementary_tables.pdf-29-response_to_hypoxia
Genes (9): CYBA CYGB ENG EPAS1 HMOX1 HSD11B2 IL1A PGF PLAU

Column: sxad088_suppl_supplementary_tables.pdf-29-positive_regulation_of_peptidyl-_tyrosine_phosphorylation
Genes (9): CD74 EFNA1 ICAM1 IGF2 IL11 LIF LRRK1 PLCG2 TGFA

Column: sxad088_suppl_supplementary_tables.pdf-29-positive_regulation_of__ERK1_and_ERK2_cas_cade
Genes (9): APOE CCR7 CD74 CFLAR CX3CL1 F2RL1 ICAM1 IL1A KDR

Column: sxad088_suppl_supplementary_tables.pdf-30-platelet_degranulatio_n
Genes (9): CD9 ECM1 IGF2 ITGA2B LGALS3BP SERPINE1 STXBP2 TAGLN2 TOR4A

Column: sxad088_suppl_supplementary_tables.pdf-30-negative_regulation_o_f_neuron_apoptotic_p_rocess
Genes (9): APOE BDNF CEBPB GABRA5 GDNF HMOX1 PLA2G3 POU4F1 TERT

Column: sxad088_suppl_supplementary_tables.pdf-30-negative_regulation_o_f_endopeptidase_acti_vity
Genes (9): COL6A3 FURIN RENBP SERPINB8 SERPINB9 SERPINE1 SPINT1 SPINT2 TFPI2

Column: sxad088_suppl_supplementary_tables.pdf-30-leukocyte_migration
Genes (9): CD34 CD74 COL1A1 F11R F2RL1 ICAM1 INPP5D ITGA3 SLC7A5

Column: sxad088_suppl_supplementary_tables.pdf-31-ion_transmembrane_t_ransport
Genes (9): ANO1 ANO4 CHRNB1 CLCNKB CLIC6 GABRA5 GLRA3 GRIK5 PLP2

Column: sxad088_suppl_supplementary_tables.pdf-31-chloride_transport
Genes (9): ANO1 ANO4 BEST3 CLCNKB CLDN4 CLIC6 GABRA5 GLRA3 TSPO

Column: sxad088_suppl_supplementary_tables.pdf-31-cellular_response_to_t_umor_necrosis_factor
Genes (9): ANKRD1 ASS1 CLDN1 COL1A1 CX3CL1 CYBA CYP1B1 ICAM1 OCSTAMP

Column: sxad088_suppl_supplementary_tables.pdf-31-cellular_response_t_o_lipopolysaccharid_e
Genes (9): ANKRD1 ASS1 CEBPB CXCL6 ICAM1 IL1A NR1H4 SERPINE1 TSPO

Column: sxad088_suppl_supplementary_tables.pdf-32-cell-cell_signaling
Genes (9): CX3CL1 CXCL6 EFNA1 FGFBP3 GDF15 GRAP GREM1 INHBA PGF

Column: sxad088_suppl_supplementary_tables.pdf-32-transforming_growth__factor_beta_receptor__signaling_pathway
Genes (8): CDH5 ENG F11R FURIN GDF15 ID1 LTBP2 PARD6A

Column: sxad088_suppl_supplementary_tables.pdf-32-potassium_ion_trans_membrane_transport
Genes (8): KCNG3 KCNJ2 KCNJ4 KCNK5 KCNMB1 KCNQ4 KCNU1 LRRC55

Column: sxad088_suppl_supplementary_tables.pdf-32-positive_regulation_of_n_euron_projection_develo_pment
Genes (8): ANKRD1 APOE BDNF CFLAR CX3CL1 ITGA3 PLA2G3 SCARF1

Column: sxad088_suppl_supplementary_tables.pdf-33-positive_regulation_of__NF-_kappaB_transcription__factor_activity
Genes (8): CFLAR CX3CL1 GREM1 ICAM1 PLCG2 TLR6 TRIM22 TRIM38

Column: sxad088_suppl_supplementary_tables.pdf-33-ossification
Genes (8): BMP8A BMP8B COL1A1 ECM1 FSTL3 SPP1 STC1 TMEM119

Column: sxad088_suppl_supplementary_tables.pdf-33-cell-_matrix_adhesion
Genes (8): CD34 COL13A1 COL17A1 EMILIN1 HPSE ITGA2B ITGA3 PARVG

Column: sxad088_suppl_supplementary_tables.pdf-33-blood_coagulation
Genes (8): COL1A1 EHD2 ENPP4 F12 F2RL1 PLAU PLAUR TFPI2

Column: sxad088_suppl_supplementary_tables.pdf-33-sensory_perception__of_sound
Genes (7): COL1A1 GABRA5 GRAP ICAM1 KCNQ4 MBP OTOGL

Column: sxad088_suppl_supplementary_tables.pdf-34-protein_localization_t_o_plasma_membrane
Genes (7): EHD2 F11R NHERF2 NKD2 PKP2 RAB3B S100A10

Column: sxad088_suppl_supplementary_tables.pdf-34-positive_regulation_of_interleuk_in-6_production
Genes (7): CD74 CYBA F2RL1 IL1A MBP PLCG2 TLR6

Column: sxad088_suppl_supplementary_tables.pdf-34-male_gonad_development
Genes (7): COL9A3 CYP1B1 FSTL3 HMGCS1 INHBA LHCGR SOX8

Column: sxad088_suppl_supplementary_tables.pdf-35-bicellular_tight_junction_assem_bly
Genes (7): CDH5 CLDN1 CLDN4 CLDN6 F11R OCEL1 PARD6A

Column: sxad088_suppl_supplementary_tables.pdf-35-activation_of_MAPK_activity
Genes (7): CD74 GDF15 GNG3 SBK2 SHC2 TGFA TP73

Column: sxad088_suppl_supplementary_tables.pdf-35-BMP_signaling_pathway
Genes (7): BMP8A BMP8B ENG FST GDF15 GDF6 SACK1G

Column: sxad088_suppl_supplementary_tables.pdf-36-wound_healing
Genes (6): ARHGEF19 CFLAR COL1A1 ENG TGFA TNC

Column: sxad088_suppl_supplementary_tables.pdf-36-small_GTPase_mediated_signal__transduction
Genes (6): ARHGAP18 HMOX1 RAPGEF3 RAPGEF4 RASGRF1 RRAD

Column: sxad088_suppl_supplementary_tables.pdf-36-response_to_insulin
Genes (6): FABP3 GAL HSD11B2 ICAM1 PTPRN VGF

Column: sxad088_suppl_supplementary_tables.pdf-37-response_to_glucocorticoid
Genes (6): ABCA3 ALPL AQP4 HSD11B2 PAPPA PTPRU

Column: sxad088_suppl_supplementary_tables.pdf-37-regulation_of_blood_pressure
Genes (6): CD34 ERAP2 HMOX1 NOS3 NPPB RENBP

Column: sxad088_suppl_supplementary_tables.pdf-37-protein_secretion
Genes (6): C1QTNF5 LTBP2 RAB3B SCG2 SNCG STEAP3

Column: sxad088_suppl_supplementary_tables.pdf-38-potassium_ion_transport
Genes (6): KCNJ2 KCNJ4 KCNJ6 KCNK5 KCNMB1 KCNQ4

Column: sxad088_suppl_supplementary_tables.pdf-38-positive_regulation_of_pathwa_y-_restricted_SMAD_protein_phos_phorylation
Genes (6): BMP8A BMP8B ENG GDF15 GDF6 INHBA

Column: sxad088_suppl_supplementary_tables.pdf-38-ovarian_follicle_development
Genes (6): CEBPB ICAM1 INHBA KDR LHCGR VGF

Column: sxad088_suppl_supplementary_tables.pdf-39-negative_regulation_of_sequen_ce-_specific_DNA_binding_transcrip_tion_factor_activity
Genes (6): BHLHE40 HES6 HMOX1 ID1 ID3 SIGIRR

Column: sxad088_suppl_supplementary_tables.pdf-39-negative_regulation_of_extrinsi_c_apoptotic_signaling_pathway__via_death_domain_receptors
Genes (6): CFLAR HMOX1 ICAM1 NOS3 SERPINE1 TMBIM1

Column: sxad088_suppl_supplementary_tables.pdf-39-negative_regulation_of_endoth_elial_cell_apoptotic_process
Genes (6): CDH5 ICAM1 KDR SCG2 SERPINE1 TERT

Column: sxad088_suppl_supplementary_tables.pdf-40-negative_regulation_of_ERK1_a_nd_ERK2_cascade
Genes (6): C1QL4 CRYBA1 DUSP4 EMILIN1 LIF SPRY4

Column: sxad088_suppl_supplementary_tables.pdf-40-modulation_of_synaptic_trans_mission
Genes (6): BDNF CACNA1B GRIK5 IQSEC2 NRG3 WNT3A

Column: sxad088_suppl_supplementary_tables.pdf-40-lung_development
Genes (6): ABCA3 CRISPLD2 EPAS1 FSTL3 ITGA3 NOS3

Column: sxad088_suppl_supplementary_tables.pdf-41-hematopoietic_progenitor_cell__differentiation
Genes (6): CEBPD FST FSTL3 HERC6 INHBA KDR

Column: sxad088_suppl_supplementary_tables.pdf-41-female_pregnancy
Genes (6): AQP4 CLDN4 HSD11B2 PAPPA PGF SLC19A1

Column: sxad088_suppl_supplementary_tables.pdf-41-cellular_response_to_organic_c_yclic_compound
Genes (6): ALPL ANKRD1 CEBPB CYBA CYP1B1 LGALS1

Column: sxad088_suppl_supplementary_tables.pdf-42-cellular_response_to_mechanic_al_stimulus
Genes (6): ANKRD1 COL1A1 CYBA ENG F11R KCNJ2

Column: sxad088_suppl_supplementary_tables.pdf-42-cellular_response_to_glucose_s_timulus
Genes (6): AQP4 CYBA GRIK5 ICAM1 LGALS1 NPTX1

Column: sxad088_suppl_supplementary_tables.pdf-42-aortic_valve_morphogenesis
Genes (6): EFNA1 ELN EMILIN1 NOS3 SNAI1 TIE1

Column: sxad088_suppl_supplementary_tables.pdf-43-vasodilation
Genes (5): APOE F2RL1 KCNMB1 NOS3 NPPB

Column: sxad088_suppl_supplementary_tables.pdf-43-vascular_endothelial_growth_fa_ctor_receptor_signaling_pathwa_y
Genes (5): CYBA KDR PGF SHC2 SULF1

Column: sxad088_suppl_supplementary_tables.pdf-43-regulation_of_cell_adhesion
Genes (5): ENG JAG2 PLAU PLAUR TNC

Column: sxad088_suppl_supplementary_tables.pdf-44-positive_regulation_of_protein__secretion
Genes (5): ACHE ANKRD1 IL1A MYOM1 PARD6A

Column: sxad088_suppl_supplementary_tables.pdf-44-positive_regulation_of_protein__binding
Genes (5): CTHRC1 PLXND1 TERT TRIB3 WNT3A

Column: sxad088_suppl_supplementary_tables.pdf-44-positive_regulation_of_osteobla_st_differentiation
Genes (5): CEBPB CEBPD CTHRC1 FAM20C TMEM119

Column: sxad088_suppl_supplementary_tables.pdf-45-positive_regulation_of_endothe_lial_cell_proliferation
Genes (5): CYBA ECM1 KDR PGF SCG2

Column: sxad088_suppl_supplementary_tables.pdf-45-negative_regulation_of_fibrobla_st_growth_factor_receptor_sign_aling_pathway
Genes (5): CREB3L1 NGFR SHISA2 SPRY4 SULF1

Column: sxad088_suppl_supplementary_tables.pdf-45-liver_regeneration
Genes (5): CEBPB CLDN1 CPT1A HMOX1 PTPN3

Column: sxad088_suppl_supplementary_tables.pdf-75-positive_regulation_of_transcri
Genes (11): DLL1 FGF10 FGFR2 GLI1 HES5 KLF15 NR2F1 PAX6 RGMA SOX3 TOX2

Column: sxad088_suppl_supplementary_tables.pdf-75-Unnamed_0
Genes (11): CNTN2 EPHA3 HES5 KIRREL2 LAMA4 NCAM1 PCDH18 PCDH19 PCDH8 SEMA5A VCAM1

Column: sxad088_suppl_supplementary_tables.pdf-75-Unnamed_1
Genes (7): DCX EFNB3 MDGA1 NR2F1 PCDH18 SEMA5A ST8SIA4

Column: sxad088_suppl_supplementary_tables.pdf-75-Unnamed_2
Genes (7): CENPE DLL1 EBF4 EPHA3 FGFR2 GADD45G PAX6

Column: sxad088_suppl_supplementary_tables.pdf-76-axon_guidance
Genes (7): CNTN2 EFNA4 EFNB3 EPHA3 NCAM1 PAX6 SEMA5A

Column: sxad088_suppl_supplementary_tables.pdf-76-cell-cell_signaling
Genes (6): EFNA4 EFNB3 FGFR2 PCDH8 SEMA5A TRHDE

Column: sxad088_suppl_supplementary_tables.pdf-76-regulation_of_s_moothened_sig_naling_pathwa_y
Genes (5): FGF10 FGFR2 GAS1 GLI1 PTCH1

Column: sxad088_suppl_supplementary_tables.pdf-76-positive_regulation__of_neuron_projectio_n_development
Genes (5): CNR1 EPHA3 NDNF RGMA STMN2

Column: sxad088_suppl_supplementary_tables.pdf-76-negative_regulation__of_neuron_differentia_tion
Genes (5): CNTN2 DLL1 HES5 PAX6 SOX3

Column: sxad088_suppl_supplementary_tables.pdf-77-brain_development
Genes (5): HES5 MDGA1 PCDH18 PCDH19 PTCH1

Column: sxad088_suppl_supplementary_tables.pdf-77-MAPK_cascade
Genes (5): FGF10 FGFR2 MAP2K6 MAPK8IP2 NCAM1

Column: sxad088_suppl_supplementary_tables.pdf-90-187_genes_upregulated_upon_LSD1_inhibiton_and_expressed_in_human_cortical_primordium_Nowakowski_et_al_2017
Genes (32): ABCA3 ABCA4 ABCB4 ADAM12 ADAM33 ADAP2 ANKRD45 ANO4 AQP4 ARHGAP18 ARHGDIB ASS1 BEST3 BEX2 BHLHE40 BMP8B BNC2 BRI3 CACNA1B CD34 CD74 CDH5 CEBPB CEBPD CELF5 CFLAR CHRNB1 CLDN1 CLIC6 COL12A1 COL18A1 COL1A1

Column: sxad088_suppl_supplementary_tables.pdf-91-COL25A1
Genes (35): ADGRL4 COL6A2 COL6A3 COL9A2 COL9A3 CPEB2 CPPED1 CPT1A CREB3L1 CRISPLD2 CSRNP1 CTHRC1 CX3CL1 CYP1B1 DEPDC7 DHCR7 DNAH5 DNAJC6 DUSP4 ECM1 EFNA1 EHD2 ELN EMP1 ENG ENO2 ENTREP1 EPAS1 ERAP2 F11R FABP3 FAM20C FGFBP3 NIBAN1 TOGARAM2

Column: sxad088_suppl_supplementary_tables.pdf-92-FST
Genes (32): GABRA5 HAPLN3 HBEGF HERC6 HIVEP3 HMGCS1 HMOX1 HOOK1 HSD17B7 HSPA12B ICAM1 ID1 IGF2 IKZF1 IL1A INHBA INPP5D KCNJ2 KCNJ6 KCNMB1 KDR LAMC2 LGALS3BP LPCAT2 LRRC55 LRRK1 LUM MAOA MBP MFAP3L MVD PLPPR5

Column: sxad088_suppl_supplementary_tables.pdf-93-NFATC2
Genes (41): NKD2 NLRC5 NPL NPTX1 NRG3 NT5E NUDT14 OCIAD2 OLFML3 PAPPA PARM1 PARVG PCBP3 PCSK9 PEAR1 PGF PIK3R5 PKP2 PLA2G4C PLAU PLAUR PLCB2 PLEKHA4 PLP2 PLXND1 PMAIP1 PRUNE2 PTPRN RAB11FIP1 RAB11FIP4 RAB11FIP5 RAB3B RAPGEF3 RAPGEF4 RHBDF2 ROBO3 S100A10 S100A11 S100A4 S100B SCARF1

Column: sxad088_suppl_supplementary_tables.pdf-94-SCG2
Genes (28): SCN9A SERPINB8 SERPINB9 SERPINE1 SHC2 SHISA2 SLC15A3 SLC16A6 SLC2A14 SLC7A5 SLFN13 SNAI1 SNCG SOX8 SP140L SPINT2 SPP1 SPRY4 SQSTM1 SRRM3 ST3GAL5 STC1 SULF1 SYNGR3 SYNM SYT14 TAGLN2 TGFA

Column: sxad088_suppl_supplementary_tables.pdf-95-TGFBI
Genes (11): TIE1 TMBIM1 TMEM119 TMEM130 TRIM38 TRIM47 TSPO UNC13A VAMP8 VWA1 WSCD1
